Gene lists read by software from the paper's tables and supplementary files (Rummagene). Names were converted to human gene symbols, whatever the organism studied; row order is not kept.

Genes (636): ABHD2, ABTB2, ABTB3, ACER3, ADA2, ADAM17, ADAM9, ADD3, AFF2, AFMID, AGAP1, AGK, AICDA, AIF1, AKR1B1, AKT3, ALCAM, ALS2, ANKRD33B, ANLN, ANXA6, AP1S2, AP2S1, ARAP2, ARFGAP3, ARHGAP15, ARHGAP17, ARHGAP18, ARHGAP24, ARHGDIB, ARHGEF12, ARHGEF18, ARHGEF2, ARHGEF3, ARL4C, ASAP1, ATF6, ATP10D, ATP2B4, ATP6V0B, ATP8A1, B3GNT2, BAD, BAG2, BANK1, BCAR3, BCAS3, BCL11A, BCL11B, BCL7A, BICDL1, BIN1, BIRC5, BLK, BLNK, BLZF1, BMPR2, BTG3, BTK, CAB39, CAMK4, CARNMT1, CBX5, CCDC181, CCDC50, CCR7, CD19, CD2, CD22, CD226, CD24, CD247, CD28, CD2AP, CD302, CD38, CD3D, CD3E, CD4, CD40, CD44, CD5, CD6, CD69, CD79A, CD79B, CD82, CD84, CD86, CD8A, CD96, CDC14A, CECR2, CEMIP2, CENPE, CENPF, CERS6, CFD, CHD2, CHD3, CHD9, CHST12, CHST7, CIITA, CLASRP, CLEC17A, CLEC2B, CLIC4, CMC1, CNPY3, COMMD3, COMMD4, CRLF3, CRTAM, CRY1, CRY2, CSF2RB, CST7, CTSC, CTSH, CTSS, CTSW, CXCR4, CYB561A3, CYBA, CYBB, CYTIP, DAPK1, DAPL1, DAPP1, DENND5B, DERL3, DIAPH3, DIPK1A, DLGAP5, DNAJC1, DNAJC10, DNASE1L1, DNMT1, DOCK10, DOCK5, DOCK7, DRAM2, DTX2, DUT, DYRK2, DYRK3, EAF2, EBF1, EEIG1, EHBP1, EHD3, EIF2S1, ELL3, EMB, EMP3, EOGT, ERCC6, ERGIC1, ESYT2, ETS1, ETV5, ETV6, EVI5, EXO1, FAM117A, FAM3C, FAM76B, FANCI, FARP1, FBXL17, FBXO33, FCER1G, FCRL1, FCRL3, FCRLA, FERMT3, FES, FGD2, FGD6, FLAD1, FLNB, FNDC3A, FNDC3B, FNIP2, FRY, FRYL, FUCA1, FYB1, FYN, GADD45A, GALNT10, GAREM1, GATA3, GBP2, GCNT2, GCNT4, GCSAM, GFI1, GGA2, GLIPR2, GMDS, GMNN, GNAQ, GNG10, GP2, GPR137B, GPR171, GPR174, GPR18, GPR183, GRHPR, GRK3, GRN, GTF2IRD1, GYG1, GZMH, H2AZ1, HCK, HDAC9, HDIP1, HEATR3, HECA, HERPUD2, HEXB, HHEX, HIPK2, HIVEP2, HLA-DOB, HLA-DRA, HMCES, HMMR, HNRNPA0, HPS3, HPSE, HS3ST3B1, HVCN1, ICAM1, ICOS, ID3, IDH2, IFI30, IFNGR2, IFT52, IKZF3, IL12RB2, IL17RA, IL27RA, IL4I1, IL6ST, IL7R, IMMP2L, INPP4A, INPP4B, IQGAP2, IQSEC1, IRAK2, IRF8, ITGA5, ITGAM, ITGB7, ITK, ITPR1, JARID2, JAZF1, JCHAIN, JMY, KAT6B, KBTBD8, KCNA3, KCNAB2, KDM1B, KDM5B, KDSR, KIF11, KIF23, KIF2C, KIF4A, KLF12, KLF13, KLF3, KLF6, KLHDC10, KMO, KYNU, LAP3, LAT2, LAX1, LCK, LCP2, LDLRAP1, LEF1, LEPROTL1, LMNB1, LMO2, LMTK2, LPGAT1, LPIN1, LPXN, LRMDA, LRRC25, LRRC8C, LRRK1, LRRK2, LY75, LY86, LYN, LZTS1, MAGI3, MAN1C1, MAP3K9, MAP4K4, MAPK4, MARCHF1, MARCKS, MAST4, MBD4, MBNL3, MBOAT2, MCM6, MCTP2, MDFIC, ME2, MED25, MED7, MEF2B, MEF2C, MEX3C, MFSD6, MGAT5, MGST1, MILR1, MLLT3, MLLT6, MLXIP, MMD, MNS1, MPDZ, MRO, MRPL40, MXD3, MYBL1, MYBL2, MYO1E, MYO9B, MZB1, NAF1, NAV3, NCALD, NCAPG, NCF1, NCF4, NCK1, NCOA2, NDC1, NDFIP1, NDFIP2, NECAP2, NEIL1, NEK1, NFE2L2, NFKBIA, NHERF1, NLRC3, NLRC5, NMUR1, NOL11, NOPCHAP1, NR4A2, NREP, NUAK2, NUF2, NUGGC, OGT, OSBPL10, PACC1, PALM2AKAP2, PARM1, PARP8, PAX5, PCED1B, PCLAF, PDCD4, PDE3B, PDE4D, PDE7A, PDGFD, PDIA6, PDLIM5, PEA15, PELI2, PHACTR1, PHACTR2, PHF20L1, PHKG2, PHLPP1, PHTF1, PIK3AP1, PIP4K2A, PLAGL1, PLCG1, PLCG2, PLCL1, PLEKHA2, PLEKHG1, PNKD, PNPLA8, POLD1, POLQ, POMP, POU2AF1, POU2F2, POU2F3, PPP2R5C, PRDX1, PRDX2, PRDX5, PRF1, PRIMPOL, PRKACB, PRKAG2, PRKAR2B, PRKCA, PRKCD, PRKCQ, PRRT1B, PRXL2A, PTGER2, PTGER4, PTPN22, PTPN4, PTPN6, PTPRJ, PVRIG, PYCARD, QTMAN, RAB22A, RAB27A, RAB30, RAB31, RAB32, RALGAPA2, RANBP17, RAPGEF5, RASA3, RASGEF1B, RASGRP3, RASSF2, RBM47, RBMS1, RCN2, RFX3, RGCC, RGS13, RGS18, RHOQ, RIC8B, RINL, RIPOR2, RNF144A, RNF40, RORA, RPA3, RRM2B, RSBN1, RUNX1, S100A10, S100A4, S1PR1, S1PR2, SAMHD1, SARAF, SATB1, SCAPER, SCARB1, SCLT1, SCMH1, SCML4, SCPEP1, SEPTIN1, SEPTIN6, SERPINB9, SETBP1, SFMBT1, SFMBT2, SGPL1, SH2D1A, SH2D2A, SH3BP5, SHCBP1, SIAH1, SIGIRR, SKAP1, SKAP2, SKIL, SLC11A2, SLC15A2, SLC15A4, SLC16A1, SLC1A2, SLC25A5, SLC30A7, SLC36A4, SLC37A3, SLC38A6, SLC41A2, SLC44A1, SLC46A3, SLC4A4, SLC4A7, SLC9A9, SMARCB1, SMC2, SMIM14, SMURF1, SND1, SNRK, SNTB1, SNX10, SNX2, SNX29, SNX3, SNX30, SOAT1, SORBS2, SORL1, SOX5, SPC24, SPCS1, SPI1, SPNS1, SPOCK2, SPTBN1, SRGAP2, SRI, SRPRB, SSBP2, ST8SIA1, STAT4, STAT5A, STAT5B, STK26, STK38, STK39, STX7, SWAP70, SYK, SYPL1, SYTL3, SYVN1, TAGAP, TALDO1, TANC2, TCEA1, TCF3, TCF4, TCF7, TCP11L2, TEC, TESPA1, TET2, TEX9, TFEB, TGFB1, TGFBI, TGFBR1, THEMIS, THEMIS2, TJP1, TK1, TLE5, TLK1, TM2D2, TMEM163, TMEM258, TMEM65, TMEM71, TMX4, TNFAIP3, TNFRSF21, TNIK, TNNT3, TNRC6C, TNS3, TOX, TOX2, TPM4, TPST1, TPX2, TRAF5, TRAT1, TRERF1, TRIB1, TRIM22, TRIM38, TRPS1, TSPAN5, TTC28, TUBB, TXK, TYROBP, UBASH3A, UBASH3B, UBE2E2, UBXN11, UCP2, UHRF1, UNC93B1, URI1, USP1, USP6NL, UTRN, VAC14, VAV2, VEZT, VGLL4, VOPP1, VPS13C, VPS13D, VPS37B, WDFY4, WDHD1, WDR59, WDR76, WWOX, YPEL2, ZAP70, ZBTB20, ZBTB38, ZBTB41, ZC3HAV1, ZEB2, ZFP36L2, ZMYND11, ZNF70, ZNRF2
Column: 41597_2025_4957_MOESM2_ESM.xlsx-T-gene

Genes (948): AARS1, ABCA3, ABHD18, ABHD2, ABTB3, ACTN1, ADAM9, AFF1, AFF2, AFMID, AGAP1, AHCYL2, AICDA, AIF1, AK6, ALCAM, ALS2, ALYREF, ANGPTL1, ANGPTL4, ANK1, ANKRD13A, ANKRD33B, ANLN, ANTXR2, ANXA1, AP1B1, AP1M1, AP1S2, APLF, APOBEC3B, ARHGAP17, ARHGEF12, ARHGEF3, ARL4C, ARMC1, ARPC5L, ARRDC2, ASF1A, ASF1B, ASPM, ATAD1, ATAD2, ATAD5, ATF6, ATOSA, ATP10D, ATP11A, ATP2B4, ATP5MG, ATP5PB, ATR, ATXN1, AURKB, B3GNT2, BAD, BAG2, BANK1, BARD1, BAZ2B, BCAR3, BCAS4, BCAT1, BCL11A, BCL11B, BCL6, BCL7A, BICRAL, BIN1, BIRC5, BLK, BLM, BLNK, BLTP3B, BLZF1, BMP2K, BMP4, BMPR2, BORA, BPGM, BRWD1, BSCL2, BTBD9, BTK, BTN2A2, BUB1, C18orf21, C21orf91, C2CD3, C2orf76, CALD1, CAMK1D, CAMK2D, CAMK4, CARNMT1, CASP3, CASS4, CBX5, CCDC167, CCDC181, CCDC50, CCDC6, CCDC62, CCL4, CCNB1, CCNB2, CCND2, CCP110, CCR7, CD19, CD2, CD22, CD247, CD28, CD2AP, CD302, CD37, CD38, CD3D, CD3E, CD4, CD40, CD44, CD5, CD6, CD63, CD79A, CD79B, CD84, CD86, CD8A, CD96, CDC20, CDC45, CDC6, CDCA2, CDCA3, CDCA7, CDCA8, CDIN1, CDK1, CDK2, CDK4, CDK5RAP2, CDK6, CDKN3, CECR2, CENPE, CENPF, CENPH, CENPI, CENPM, CENPN, CENPS, CENPU, CENPW, CEP104, CEP128, CEP152, CEP295, CEP78, CERS6, CFAP20DC, CFAP210, CHAF1A, CHD9, CHST12, CIITA, CIP2A, CIT, CKAP2, CKAP5, CLASRP, CLCN3, CLEC16A, CLEC17A, CLEC2B, CLGN, CLIC4, CLSPN, CMTR1, CNNM4, CNOT6, CNOT8, CNPY3, COL19A1, COMMD3, COMMD4, COMMD5, COMMD6, COMMD8, COX17, CPE, CPPED1, CPSF2, CRTAM, CRY2, CSE1L, CSPP1, CST3, CST7, CTCF, CTSC, CTSD, CTSW, CUX1, CXCR5, CXXC1, CXXC5, CYB561A3, CYBB, CYTIP, DAPK1, DAPL1, DAPP1, DBF4B, DDX39A, DEK, DENND1B, DENND4A, DENND5B, DEPDC1B, DERL3, DFFB, DIAPH3, DIPK1A, DLGAP5, DNAI7, DNAJC10, DNMT1, DOCK10, DOCK5, DOCK7, DTL, DTNBP1, DTX2, DTYMK, DUSP10, DUSP16, DUT, DYRK3, E2F2, E2F3, E2F8, EAF2, EBF1, ECPAS, ECT2, EEIG1, EEPD1, EHBP1, EHD3, EIF2S1, ELL3, EMB, EMP3, ENTPD4, EOGT, EPS15L1, ERCC6, ERCC6L2, ERCC8, ERGIC1, ERLEC1, ERO1B, EXO1, EXOC6B, EXOSC8, EZH2, F5, FA2H, FADD, FADS3, FAM162B, FAM174A, FAM184A, FAM3C, FAM53B, FAM76A, FAM76B, FANCB, FANCI, FANCL, FANCM, FARP1, FBXO5, FBXO7, FBXW11, FCER1G, FCGRT, FCHO2, FCRL1, FCRL3, FCRLA, FGD6, FGL2, FIG4, FILIP1L, FIRRM, FKBP5, FLAD1, FMNL3, FNIP2, FRY, FUCA1, FYB1, FYN, GAB2, GABPA, GABPB2, GADD45A, GALK2, GALNT10, GALNT7, GAREM1, GATA3, GCN1, GCNT2, GCNT4, GCSAM, GEMIN7, GET1, GFM1, GINS1, GINS2, GLDC, GLG1, GMNN, GNAQ, GNPTAB, GP2, GPANK1, GPN3, GPR171, GPR45, GRHPR, GTF2IRD1, GXYLT1, GYG1, GZMH, H2AZ1, H2BC10, HAT1, HDAC9, HDIP1, HELLS, HERPUD2, HHEX, HINT1, HIP1R, HIPK2, HLA-DOB, HLTF, HMCES, HMGB2, HMGN2, HMMR, HNRNPLL, HPS3, HPSE, HUS1, HVCN1, ICOS, ID2, ID3, IDH2, IFI30, IFITM3, IFNGR2, IFT52, IFT81, IL4I1, IL6R, IL6ST, IL7R, ILF2, IMP3, INCENP, INPP4A, INPP4B, INPP5B, INSYN2B, INVS, IQCB1, IQGAP2, IQSEC1, IRF8, ISG15, ITGA5, ITK, ITM2B, ITPR1, JAML, JARID2, JCHAIN, KBTBD8, KCNA3, KCNS3, KDM1B, KDM4C, KDM8, KIAA0040, KIF11, KIF14, KIF15, KIF16B, KIF18A, KIF18B, KIF20B, KIF22, KIF23, KIF2C, KIF4A, KLF3, KLF6, KLHL2, KLHL24, KNTC1, KYNU, LAT2, LAX1, LCK, LCP2, LDAH, LEF1, LEPROTL1, LIG1, LITAF, LMAN2L, LMNB1, LMO2, LMTK2, LONP2, LONRF1, LPGAT1, LPIN1, LPP, LPXN, LRRC8C, LRRCC1, LRRK1, LRRK2, LSM3, LY75, LY86, LYAR, LYN, LYPLA2, MAD2L1, MAF, MAGI3, MAML2, MAN1C1, MAP2K1, MAP3K9, MAP4K4, MAP9, MAPK4, MARCHF1, MARS1, MAST4, MBD2, MBD4, MBNL3, MBOAT2, MCM10, MCM2, MCM3, MCM4, MCM5, MCM6, MCM7, MCMBP, MCPH1, MCTP2, MCU, MDFIC, MED25, MED7, MEF2B, MEF2C, MELK, METTL21A, MGAT5, MGME1, MGMT, MGST1, MICU1, MILR1, MIPOL1, MLH1, MLLT3, MLLT6, MMS22L, MNAT1, MND1, MNS1, MOSPD2, MOV10, MPDZ, MPHOSPH9, MRPL27, MRPL40, MRPS27, MRPS30, MSH2, MSH3, MSH6, MSI2, MTA2, MTBP, MTF2, MTFR1, MTFR2, MTHFD1, MTM1, MTMR12, MTMR14, MTMR2, MXD3, MYBL1, MYBL2, MYEF2, MYO1E, MZB1, MZT1, NAPSA, NASP, NAV3, NCALD, NCAPD2, NCAPD3, NCAPG, NCAPG2, NCAPH, NCOA2, NDC1, NDC80, NDFIP1, NDFIP2, NDUFAF1, NDUFAF2, NDUFB1, NEBL, NEIL1, NEIL3, NEK1, NFATC1, NFX1, NKG7, NKIRAS1, NLK, NLRC5, NME7, NMUR1, NOPCHAP1, NR4A2, NR4A3, NREP, NSD2, NUBPL, NUF2, NUGGC, NUP133, NUP205, NUP54, NUP85, ODF2, ORC1, OSBPL10, OSBPL3, OSGEP, OTULINL, P2RY8, PACC1, PACSIN2, PAK6, PALM2AKAP2, PARG, PARM1, PARP1, PARP2, PARP8, PARPBP, PAX5, PBK, PCED1B, PCLAF, PCNA, PDCD4, PDE3B, PDGFD, PDIA4, PDIA6, PDLIM5, PEA15, PELI2, PGAM2, PGAP1, PHACTR2, PHF19, PHF6, PHGDH, PHTF1, PIK3AP1, PIK3C2B, PIK3CA, PIKFYVE, PIP5K1B, PJA2, PLA2G4A, PLAGL1, PLCG2, PLCL1, PLEKHA2, PLEKHA8, PLEKHF2, PLEKHG1, PLEKHM2, PLK1, PLK4, PLVAP, PNPLA8, POC1B, POLA1, POLD1, POLD2, POLE, POLE4, POLH, POLM, POLQ, POT1, POU2AF1, POU2F1, POU2F2, POU2F3, PPIL1, PPME1, PPP1R9B, PRDX5, PREP, PREX1, PRIM2, PRIMPOL, PRKACB, PRKAG2, PRKAR2B, PRKCD, PRKD3, PRR11, PRRT1B, PTGER4, PTPN22, PTPRE, PVRIG, PXYLP1, PYGL, QTMAN, RAB27A, RAB30, RABEP1, RABEP2, RACGAP1, RAD1, RAD17, RAD51, RAD51B, RAD54L, RALGAPA2, RALGPS2, RANBP1, RANBP6, RAP1GAP2, RAP1GDS1, RAPGEF5, RASA3, RASAL1, RASGEF1B, RASGRP3, RASSF3, RBBP5, RBL1, RBMS1, RC3H1, RCC2, RCN2, RCSD1, RECQL5, RETREG1, REXO5, RFC1, RFC3, RFC4, RFC5, RFWD3, RFX2, RGS10, RGS13, RHOQ, RIC8B, RINL, RNF144A, RNF149, RNF157, RP9, RPA2, RPA3, RPRD1A, RPRD1B, RRM2B, S100A10, S100A11, S100A4, S1PR1, S1PR2, SAE1, SAMD8, SAP30, SARAF, SASS6, SATB1, SAXO6, SCAP, SCAPER, SCARB1, SCMH1, SCML4, SDCCAG8, SELENOI, SELENOP, SELL, SENP1, SEPHS1, SERPINB9, SERPINI1, SETBP1, SFMBT1, SFMBT2, SGO1, SGO2, SGPL1, SGSM2, SH2D1A, SH2D2A, SH3BP5, SHCBP1, SIAH1, SKA2, SKAP1, SKP2, SLC11A2, SLC15A2, SLC15A4, SLC17A5, SLC25A12, SLC36A4, SLC38A6, SLC39A14, SLC41A2, SLC44A1, SLC44A2, SLC4A4, SLC9A7, SLC9A9, SLF1, SMARCA4, SMARCAD1, SMARCB1, SMC2, SMC6, SMG7, SMIM14, SMS, SMURF1, SNRPA, SNRPD1, SNRPF, SNTB1, SNX10, SNX13, SNX14, SNX29, SNX30, SOAT1, SORBS2, SORL1, SOX5, SPAG16, SPATS2, SPC24, SPC25, SPNS1, SRGN, SRP54, SRPRB, SRSF10, SS18, SSBP2, SSRP1, SSX2IP, ST8SIA1, STAT4, STAT5B, STAU2, STIL, STK24, STMN1, STRBP, STX7, SUGP2, SUPT16H, SUZ12, SVIL, SWAP70, SYK, SYN3, SYNE3, SYPL1, SYTL3, SYVN1, TAF9, TAGAP, TBC1D2B, TBC1D9B, TCEA1, TCEANC2, TCF3, TCF4, TCF7, TEC, TESK2, TESPA1, TET2, TEX9, TFEB, TGFB1, TGFBR1, THEMIS, TICRR, TIMELESS, TIMP1, TIPIN, TJP1, TK1, TMEM123, TMEM131, TMEM131L, TMEM163, TMEM65, TMEM71, TMPO, TMX4, TNFAIP3, TNFRSF13C, TNFRSF1B, TNIK, TOGARAM1, TOP2A, TOPBP1, TOX, TPX2, TRAF4, TRAF5, TRAM2, TRAPPC9, TRAT1, TRERF1, TRIM22, TRIM37, TRIM44, TRMO, TSC1, TSLIG3A, TSPAN5, TSR1, TTC28, TTC4, TTC7A, TTK, TTLL5, TUBB, TUBB4B, TXK, TXNDC11, TXNDC16, U2AF1L4, UBAP2, UBASH3A, UBASH3B, UBE2E2, UBE2S, UBE2T, UBE2W, UBLCP1, UBXN11, UHRF1, UNK, USF3, USP1, USP6NL, USP7, UTRN, VAC14, VAV2, VEZT, VIM, VIRMA, VKORC1L1, VOPP1, VPS13C, VPS37B, VSIR, VWA3B, WDFY4, WDHD1, WDR41, WDR59, WDR76, WDR77, WDR91, WEE1, WRN, XPNPEP1, XRCC1, XYLT1, YEATS4, YIPF2, YIPF5, YPEL2, ZAP70, ZBTB18, ZBTB38, ZC3H12D, ZC3H14, ZCCHC7, ZFP36L2, ZFYVE26, ZGRF1, ZMYND11, ZNF318, ZNF367, ZNF451, ZNF622, ZNF70, ZNF831, ZP3, ZWINT
Column: 41597_2025_4957_MOESM2_ESM.xlsx-B-gene

Genes (169): ACER3, ACSS3, ACVR1, ADAM12, AKAP12, ANXA2, ANXA5, APBB2, ARHGAP10, ARHGAP21, ARHGAP28, ARHGAP29, ARHGAP6, ARHGEF18, ARL13B, ASAP2, ATF7IP2, AUTS2, BAG3, BAZ2B, BHLHE40, BICC1, BLK, BMPR2, CARD11, CCDC88A, CCSER1, CD247, CD38, CD3D, CD3E, CDC42BPA, CDK14, COL1A2, CORO1A, CRIM1, CST3, CTIF, CTNNA1, CTNND1, CYBB, CYBRD1, CYTH3, DAAM1, DACH1, DGKH, DIP2C, DOCK1, DOCK2, DOCK4, EEA1, ENAH, EPAS1, EPB41L2, ERG, ETV6, EVL, FER, FGD3, FNDC3B, FRMD4A, GAB1, GNAQ, GPHN, GPR174, GSN, HDAC9, HDGFL3, ICAM1, IGF1R, IGF2BP2, IKZF3, IL2RA, IQGAP2, ITM2C, KIF1B, KIT, LAMC1, LBR, LCK, LDLRAD3, LHFPL2, LIMD2, LMNA, LNPEP, LRMDA, LRP6, LUZP1, LY86, MAGI1, MAP3K20, MCC, MDK, MEIOB, MEIS1, MEIS2, MFHAS1, MGP, MOB1B, NAV1, NAV2, NCKAP1, NFIA, NIBAN1, NUGGC, NXN, OPHN1, PAM, PARD3B, PARM1, PBX1, PCNX1, PDE3A, PDE5A, PIK3CB, PKP4, PLCB1, PLCB4, PPFIBP1, PPM1L, PRKCQ, PTPRC, PTPRK, PTPRM, RALGPS2, RASGRP1, RBFOX2, RBMS3, RBPMS, REEP3, RETREG1, RIN2, RIPOR2, RNF150, S100A4, SERPINB6, SESTD1, SLC2A13, SLC8A1, SORL1, SPARC, SPATS2L, SPRY1, SQSTM1, ST6GAL1, STK3, STOM, SV2C, SYNE2, TCF4, TGFB2, TGFBR3, THBS1, THSD4, TIMP1, TMEM156, TRAF1, TRAF3IP2, TRIO, TSC22D1, TSPAN13, TTC7B, TXNIP, VIM, WWC2, YBX3, ZBTB16, ZNF521, ZNF618
Column: 41597_2025_4957_MOESM2_ESM.xlsx-Non_immune-gene

Genes (1083): ABCA1, ABCE1, ABCG2, ABHD12, ABLIM1, ABTB2, ABTB3, ACAP1, ACER3, ACP2, ACSL3, ACSL4, ACTN1, ADA, ADA2, ADAP2, ADD3, ADGRG6, ADM, ADNP, ADNP2, ADORA3, ADSL, ADSS2, AFF2, AGBL4, AGK, AGO1, AGO2, AGPAT4, AHCYL2, AHI1, AICDA, AIF1, AK1, AKAP9, AKT3, ALOX5AP, ALS2, AMZ2, ANAPC1, ANGPT2, ANKIB1, ANKRD13C, ANKRD28, ANKRD44, ANTXR2, ANXA1, ANXA5, ANXA6, API5, APMAP, APOBEC3B, AQP3, AQR, ARAP2, ARHGAP21, ARHGAP22, ARHGAP24, ARHGAP32, ARHGEF18, ARID1B, ARL6IP5, ARPC5L, ARRDC4, ASAH1, ASB3, ASCC3, ASXL1, ATF2, ATF7IP, ATF7IP2, ATG13, ATL2, ATOSA, ATP11A, ATP1B1, ATP2A2, ATP2B4, ATP6V0B, ATP8A1, ATP9B, ATR, ATRX, ATXN7L1, AXL, BACH2, BAG3, BAZ1B, BCAS4, BCL11A, BCL11B, BCL2A1, BCL7A, BDP1, BHLHE40, BICDL1, BIN1, BIRC6, BLK, BLTP3B, BLVRA, BLVRB, BMAL1, BOD1L1, BPTF, BRAP, BRWD1, BST2, BTBD1, C1QB, C1QC, C2CD5, C4BPA, C5AR1, CADM1, CADPS2, CAMK1D, CAMK4, CAMKK2, CARD11, CARMIL1, CARNMT1, CASP8, CBFB, CCAR1, CCDC181, CCDC50, CCDC6, CCDC66, CCDC88A, CCDC88C, CCL4, CCM2, CCNB1IP1, CCNC, CCNT1, CCNT2, CCR7, CCSER2, CD14, CD163, CD19, CD2, CD247, CD28, CD300C, CD36, CD37, CD38, CD3D, CD3E, CD5, CD6, CD63, CD68, CD69, CD79A, CD79B, CD82, CDC14A, CDC27, CDC73, CDCA7L, CDH2, CDK13, CDK17, CDK6, CDKAL1, CDS2, CEBPB, CEMIP2, CENPC, CENPM, CENPP, CEP192, CEP295, CEP63, CEP85L, CERK, CERS6, CFD, CFP, CHD3, CHD6, CHD8, CHIC2, CHRAC1, CKAP5, CLASP1, CLASP2, CLCN3, CLEC16A, CLIC4, CLINT1, CMKLR1, CMSS1, CNDP2, CNOT2, CNOT6, CNOT6L, CNP, CNST, COG5, COG6, COL19A1, COL25A1, COPS2, CORO1A, CORO1B, CPPED1, CREG1, CREM, CRLF3, CRTAM, CRY1, CRY2, CSE1L, CSF1R, CSF2RB, CSNK1G1, CSPP1, CSRP1, CST3, CST7, CTCF, CTNNA1, CTNNBL1, CTNND1, CTRC, CTSB, CTSD, CTSS, CTSW, CTSZ, CTTNBP2NL, CUL2, CUL3, CWC27, CXADR, CXCL2, CXCR4, CYBRD1, CYFIP2, CYP51A1, CYRIA, DCUN1D5, DCXR, DDI2, DDX18, DDX50, DENND1B, DENND5B, DGKD, DGKE, DHX36, DHX40, DIPK1A, DIS3L2, DISC1, DMTF1, DMXL1, DNAI7, DNAJC10, DNAJC2, DNASE1L1, DNMT1, DOCK10, DOCK4, DOCK9, DST, DTD1, DUT, DYNC1I1, EAF2, EBF1, ECI2, EDEM3, EED, EEIG1, EFTUD2, EGFL7, EHBP1, EIF2AK3, ELF1, ELK3, ELK4, ELL3, ELOVL5, ELP4, EML4, EMP3, ENTPD1, EOGT, EP400, EPB41, EPB41L2, EPB41L3, EPC1, EPC2, ERCC6, ERCC6L2, ERMARD, ESYT2, ETNK1, ETS1, EXOC5, EXOG, EZH2, EZR, FABP5, FAF1, FAF2, FAM117A, FAM117B, FAM149B1, FAM168A, FAM171B, FAM222B, FAM3C, FAM53B, FAM76B, FBL, FBXL5, FBXO21, FBXO33, FBXO42, FCER1G, FCGRT, FCHO2, FCMR, FGD2, FGD6, FGL2, FILIP1L, FLNB, FNDC3A, FNDC3B, FOCAD, FOXN3, FOXO1, FRS2, FRYL, FUT8, FYN, GABPB1, GALNT7, GATAD2B, GCN1, GCNT2, GCSAM, GFM1, GINM1, GLCCI1, GLG1, GLIPR1, GLUL, GM2A, GMDS, GNA13, GNB4, GNE, GNG10, GNL1, GNS, GOLM2, GPD1L, GPR171, GPR174, GPR18, GPR183, GPR34, GPR82, GRAMD2B, GRK3, GRK5, GRK6, GRN, GTF2F1, GTF2F2, GTF2H1, GTF2I, GZMH, HAT1, HAUS6, HCK, HDAC7, HEBP1, HECTD1, HELLS, HERPUD2, HIPK2, HIVEP1, HIVEP2, HLA-DOB, HLTF, HMBOX1, HMGB2, HMGCS1, HMOX1, HMOX2, HNRNPA0, HPCAL1, HPGD, HPRT1, HVCN1, HYCC1, IARS1, ICAM1, ICOS, ID3, IFI6, IFIT2, IFITM3, IFNGR1, IFT80, IGF2BP3, IGSF6, IKZF1, IKZF2, IKZF3, IL12RB2, IL13RA1, IL17RA, IL18, IL21R, IL27RA, IL7R, IMMP2L, INO80, INO80D, INPP5B, INPP5F, IPO9, IRAK3, IRF5, ITGA2B, ITGA9, ITGAM, ITK, ITM2B, ITM2C, JAZF1, JMY, KANK1, KANSL1, KANSL2, KAT6B, KAT7, KATNA1, KATNAL1, KATNBL1, KCNAB2, KCNIP1, KDM4C, KDSR, KIAA0040, KIF2A, KIF3B, KLF12, KLHDC10, KLHDC4, KLHL15, KLHL24, KLHL5, KMO, LAIR1, LAMP1, LANCL2, LAPTM4A, LATS1, LCK, LDLRAD3, LDLRAD4, LEF1, LEMD3, LGMN, LHPP, LIMD2, LIPA, LITAF, LMBR1, LMTK2, LNPEP, LPP, LRCH3, LRMDA, LRPAP1, LRPPRC, LRRC8C, LTN1, MACF1, MACO1, MAD1L1, MAGI3, MAGOHB, MALT1, MAN1A1, MAN1A2, MAN2A1, MAN2B1, MAP2K4, MAP3K4, MAP3K8, MAP4K1, MAPK4, MAPRE2, MARCHF1, MARCKS, MAST4, MAT2B, MBD2, MBNL1, MBTD1, MCM6, MCMBP, MCPH1, MDFIC, ME2, MED12L, MED27, MED7, METTL16, MFSD6, MGA, MGME1, MGMT, MICU1, MICU2, MIS18BP1, MLLT3, MLLT6, MMD, MMS22L, MNAT1, MNDA, MOB3A, MPP7, MRO, MRPS27, MRPS30, MRPS9, MRTFA, MSI2, MSR1, MTA3, MTF2, MTMR12, MTMR2, MTPN, MTREX, MX2, MYBL1, MYBL2, MZB1, N4BP2, NAA16, NAA25, NAA35, NAF1, NAGK, NCALD, NCF1, NCF2, NCF4, NCK1, NCK2, NDC1, NDFIP1, NDFIP2, NEBL, NEDD9, NEIL1, NEK1, NEK7, NFAM1, NFATC1, NFATC2, NFE2L2, NFKBIA, NFX1, NFYC, NIBAN1, NLK, NLRC3, NMRAL1, NMUR1, NOL11, NOL9, NOLC1, NOP58, NOTCH3, NPAT, NPC2, NPL, NR4A2, NREP, NRF1, NSD3, NSF, NSMAF, NTN1, NUAK2, NUGGC, NUP107, NUP153, NUP160, NUP188, NUP210, NUP214, NUP88, OS9, OSBPL3, OSBPL8, OTULIN, P2RY10, P2RY13, P2RY8, PACC1, PAFAH2, PAPOLG, PAQR8, PARG, PARP1, PAX5, PBRM1, PCED1B, PCNA, PDCD6IP, PDE7A, PDGFD, PDK1, PDS5A, PDS5B, PDXK, PELI2, PGAP1, PHACTR1, PHACTR2, PHC3, PHF6, PHIP, PHKG2, PIAS2, PIK3C3, PIK3CB, PITPNM2, PLA2G4A, PLAAT3, PLAGL1, PLAUR, PLCL1, PLD1, PLEK, PLEKHA8, PLEKHF2, PLEKHG1, PLOD1, PLVAP, PLXNC1, POC1B, POLA1, POLD3, POLR1F, POLR2B, POT1, POU2AF1, POU2F1, PPARG, PPFIBP2, PPIL4, PPM1A, PPM1H, PPP1R16B, PPP2R5A, PPP2R5E, PPT1, PRCP, PREPL, PRKCA, PRKCE, PRKCQ, PRKD2, PRKD3, PRMT3, PRPF3, PRPF39, PRRC2B, PRXL2A, PSAP, PSIP1, PSPC1, PTBP2, PTGS1, PTPN11, PTPN22, PTPN4, PTPRA, PTPRJ, PVRIG, QRICH1, R3HDM1, RAB22A, RAB27A, RAB32, RAB4A, RABEP1, RABGAP1L, RAC2, RAD21, RAD51B, RAE1, RALB, RALGAPA1, RALGAPB, RALGPS2, RAMP2, RANBP3, RANBP6, RANBP9, RAP1GDS1, RAPGEF2, RAPGEF5, RARRES1, RASGRP1, RASSF4, RBL1, RBL2, RBM26, RBM38, RBM47, RBM6, RC3H1, RCN2, RCSD1, RDX, RELT, REPS1, RETREG1, REV1, REV3L, RFC1, RFC3, RFTN1, RFX3, RFX7, RGCC, RGL1, RGS18, RHOH, RIC8B, RIF1, RIPOR2, RNASEH2B, RNF103, RNF115, RNF139, RNF144B, RNF149, RNF19A, RNF40, RNF44, RNFT1, RNGTT, RORA, RP9, RPGR, RPRD1A, RPRD1B, RPRD2, RRM1, RRP15, RSBN1, RSF1, RSRC1, RSU1, RUNX3, RXRA, RYR2, S100A11, S1PR1, SAMD4A, SAMHD1, SAP130, SASH1, SASH3, SATB1, SCAF8, SCAPER, SCARB2, SCCPDH, SCFD1, SCG5, SCLT1, SCML4, SCPEP1, SDC2, SDCBP, SEC22A, SEC31A, SELENOI, SELENOP, SENP2, SENP5, SEPTIN1, SEPTIN6, SEPTIN7, SERINC5, SERPINB1, SERPINI1, SETD5, SETX, SF3B3, SFMBT2, SFSWAP, SGK1, SH2D1A, SH2D2A, SH3BP2, SH3BP5, SH3KBP1, SH3PXD2B, SIK2, SIRT1, SIT1, SKAP1, SKAP2, SLAMF6, SLC11A1, SLC11A2, SLC12A2, SLC15A2, SLC16A1, SLC25A12, SLC25A13, SLC25A36, SLC37A3, SLC39A14, SLC39A8, SLC40A1, SLC45A3, SLC49A3, SLC4A4, SLC4A7, SLC8A1, SLC8B1, SLC9A7, SLCO2B1, SLMAP, SMAP1, SMAP2, SMARCA2, SMARCA4, SMARCAD1, SMC3, SMC4, SMC6, SMCHD1, SMG1, SMG6, SMG7, SMIM14, SMOC1, SMYD3, SNAP23, SNAPC1, SND1, SNRK, SNRNP40, SNRNP70, SNRPN, SNX14, SNX24, SNX25, SNX5, SORL1, SOS1, SOX5, SP4, SPAG16, SPATS2, SPI1, SPIC, SPINT2, SPNS1, SPOCK2, SPRED1, SPRED2, SPRING1, SPTBN1, SQLE, SQSTM1, SRBD1, SRC, SREBF2, SRGAP1, SRGAP2, SRGN, SRP54, SRP72, SRPK1, SRPK2, SRSF10, SRSF4, SS18, SSBP2, SSBP3, ST6GAL1, ST8SIA1, STAG1, STAMBPL1, STAT4, STAT5B, STAU2, STIM1, STIM2, STK26, STK39, STMN1, STOM, STRBP, STRN3, SUCLG2, SUPT16H, SUZ12, SYNRG, SYPL1, SYTL3, TAF3, TAF4B, TAF9, TASOR, TASOR2, TASP1, TBC1D22A, TBC1D5, TBC1D8, TCEA1, TCERG1, TCF3, TCF7, TCF7L2, TCP11L2, TDG, TERF2IP, TESPA1, TEX10, TFAM, TFDP2, TFEC, TGFA, TGFBI, THEMIS, THEMIS2, THY1, TIPRL, TLE5, TLK1, TLK2, TLR2, TLR4, TLR8, TMC6, TMEM106B, TMEM123, TMEM131, TMEM131L, TMEM154, TMEM156, TMEM176A, TMEM65, TNFAIP8, TNFRSF21, TNIK, TNKS2, TNRC6A, TNRC6B, TNRC6C, TNS3, TOGARAM1, TOMM70, TOP2B, TOPBP1, TOX, TPP2, TRAF5, TRAK2, TRAP1, TRAPPC9, TRAT1, TRDMT1, TRERF1, TRIB2, TRIM28, TRIM33, TRIM37, TRMO, TRMT6, TRPM7, TRPS1, TRRAP, TSLIG1, TSPAN33, TSPAN5, TTC14, TTC17, TTC39C, TUBA4A, TUT4, TXK, TXNDC11, TXNIP, TYROBP, UBAC2, UBAP2, UBE2D2, UBR1, UBXN11, UHRF2, UMPS, UNC93B1, URI1, USP1, USP20, USP3, USP34, USP47, USP7, USPL1, UTRN, VCAM1, VIRMA, VOPP1, VPS13A, VPS13B, VPS53, VRK1, VSIR, WBP1L, WDFY3, WDR37, WDR43, WDR48, WDR59, WDR76, WHAMM, WHRN, WWOX, XPC, XPO1, XPO7, XRN1, XYLT1, YEATS2, YTHDC2, ZAP70, ZBTB10, ZBTB41, ZBTB44, ZC3H12D, ZC3H14, ZC3HAV1, ZCCHC7, ZCCHC9, ZDHHC20, ZEB1, ZEB2, ZFP36L2, ZHX2, ZMYM2, ZMYND8, ZNF148, ZNF280C, ZNF292, ZNF395, ZNF451, ZNF609, ZNF654, ZNF70, ZNF827, ZNF831, ZNRF2, ZZZ3
Column: 41597_2025_4957_MOESM2_ESM.xlsx-Myeloid-gene

Genes (428): ABCC1, ABLIM1, ABLIM3, ACTN1, ADAM19, AGO1, AGO2, AHI1, AKAP9, ANKHD1, ANKRD11, ANKRD42, ANKRD44, ANO6, ANTXR2, ANXA1, ANXA6, ARF1, ARF6, ARFGAP3, ARHGAP30, ARHGEF3, ARL15, ASAP1, ATF4, ATP2B4, ATXN7, B2M, BACH2, BAZ1A, BIRC3, BLK, BLTP1, BMP2K, BRAF, BTBD9, C11orf58, CAB39, CALM1, CAMKK2, CAPG, CAPZB, CASS4, CAST, CCDC69, CCNL1, CD164, CD247, CD44, CD63, CD81, CDC42, CDK13, CDK14, CDK17, CDV3, CEMIP2, CERT1, CHD1, CHST11, CLINT1, CMIP, CNBP, CNOT4, CNOT6L, CNOT9, COMMD6, COP1, CORO1C, COX4I1, CREB1, CRK, CRY1, CSRNP1, CST3, CSTB, CUX1, CYCS, CYFIP2, CYTH1, DAZAP1, DBI, DDX3X, DDX5, DENND1B, DENND4A, DENND5A, DIAPH1, DNAJA1, DNAJB6, DOCK10, DOCK11, DOCK5, DPYD, DUSP1, ECHS1, EDEM3, EEIG1, EIF1, EIF1B, EIF2S2, EIF3F, EIF3L, EIF4G2, EIF4H, ELL, ELL2, EML4, EMP3, ENO1, ERC1, ESCO1, ESYT2, EZR, FBXL17, FBXO11, FLI1, FMNL1, FNDC3A, FOSB, FRYL, FTL, GALNT3, GAPDH, GATA3, GHRL, GLS, GNA13, GNB1, GOLM1, GPBP1, GPR183, GRK5, GRK6, GSE1, HDAC9, HERC1, HIF1A, HIPK3, HIVEP1, HIVEP2, HNRNPA0, HNRNPA3, HNRNPD, HNRNPDL, HNRNPH1, HNRNPU, HSP90B1, HSPA5, HSPB1, HUWE1, IKBKB, IKZF1, IKZF3, IL4R, IL6R, INO80D, IQGAP1, IQGAP2, IRAK2, ITCH, ITGB7, ITM2B, ITSN2, IVNS1ABP, JAZF1, JOSD1, KCTD12, KLC1, KLF13, KLF2, KMT2E, LAPTM5, LAX1, LCOR, LCP1, LDHA, LDLRAD4, LMNA, LRRC8C, LRRC8D, LSP1, LUC7L, LZTS1, MAF, MAGI3, MAGT1, MAML3, MAP3K2, MAP4, MAP4K4, MARCHF6, MBP, MIF, MOB3A, MORF4L1, MPHOSPH8, MSN, MT-ATP6, MT-CO1, MT-CO2, MT-CYB, MT-ND2, MT-ND3, MT-ND4L, MT-ND5, MTMR12, MYC, MYL12A, NCK2, NFATC1, NFKB1, NFKBIA, NFKBIZ, NME2, NOL7, NR3C1, NR4A3, NUCLEOLIN, NUP98, OAZ1, ODC1, OSBPL9, OXCT1, PABPN1, PACSIN2, PAG1, PARK7, PCBP1, PDE3B, PDE4D, PDE7A, PDE7B, PER1, PFKFB3, PHF11, PIK3AP1, PIK3C2B, PIK3R5, PIM1, PLA2G4A, PLCL1, PLEKHA1, PLEKHA2, PLEKHF2, PNRC1, POU2F1, PPP1CC, PPP3CA, PPP4R3A, PRKAR1A, PRKCB, PRKD3, PRP4K, PRR13, PSMA7, PSMB8, PSME4, PSPC1, PTGES3, PTMA, PTPN2, PYGM, RAB22A, RAB7A, RAC2, RALGAPA1, RAP1GAP2, RARA, RASA2, RASA3, RASSF1, RASSF3, RASSF5, RBBP6, RBMS1, REEP5, REL, RELB, RFTN1, RFX3, RGCC, RHEX, RHOH, RICTOR, RNF13, RNF19B, RPGR, RPIA, RPL38, RPS21, RPS29, RSF1, RSRC2, RTF2, RUNX2, RUNX3, S100A10, S100A11, S100A4, SAT1, SCLT1, SEC23B, SEC24A, SEPTIN11, SEPTIN9, SERINC5, SERPINB9, SESN3, SETD3, SFMBT2, SFPQ, SGMS1, SH2D2A, SH3BGRL3, SHOC2, SIK2, SIK3, SLAMF7, SLC1A2, SLC37A3, SLC38A2, SLC4A4, SLC4A7, SLC7A1, SLC9A7, SLC9A9, SLCO3A1, SMAD3, SNAPC1, SNRNP70, SNTB1, SNU13, SOS1, SOX13, SP3, SPEN, SPOCK2, SPPL2A, SPTBN1, SREBF2, SRGN, SRRM2, SRSF5, SSR3, ST6GALNAC4, ST8SIA4, STAT3, STIM1, STK10, STK17A, STK24, STK26, STMN1, STX11, STXBP3, SUN2, SUPT4H1, SUSD6, SVIL, SWAP70, SYTL3, SZRD1, TAF1D, TAGAP, TBC1D1, TCF12, TGFB1, THRAP3, TIMP1, TIPARP, TLE4, TLE5, TLN1, TM9SF3, TMED5, TMEM50B, TMEM87B, TMSB10, TMX4, TNFAIP3, TNFAIP8, TNFRSF1B, TOB2, TP53I11, TPI1, TPM3, TPT1, TRA2B, TRAF3, TRAF5, TRERF1, TSC22D3, TSEN2, UBALD2, UBB, UBE2V2, UBQLN1, UCP2, USP3, VAPA, VAPB, VIM, WAC, WASF2, WDR37, WHRN, WTAP, XYLT1, YAF2, YBX1, YBX3, YWHAQ, YWHAZ, ZAP70, ZBTB20, ZCCHC9, ZDHHC14, ZEB1, ZFAND6, ZFP36, ZFP36L2, ZFR, ZHX2, ZMIZ1, ZNF292, ZNF644, ZSWIM6
Column: 41597_2025_4957_MOESM4_ESM.xlsx-CD2_γδ_T-gene

Paper: PMC12008294 (part 1 of 4)
